Gene lists read by software from the paper's tables and supplementary files (Rummagene). Names were converted to human gene symbols, whatever the organism studied; row order is not kept.

Genes (750): A1CF ABI1 ABL1 ABL2 ACKR3 ACSL3 ACSL6 ACTB ACVR1 ACVR2A AFDN AFF1 AFF3 AFF4 AKAP9 AKT1 AKT2 AKT3 ALDH2 ALK AMER1 ANK1 ANKRD11 APC APOBEC3B AR ARAF ARHGAP26 ARHGAP35 ARHGAP5 ARHGEF10 ARHGEF10L ARHGEF12 ARID1A ARID1B ARID2 ARNT ASPSCR1 ASXL1 ASXL2 ATF1 ATIC ATM ATP1A1 ATP2B3 ATR ATRX AXIN1 AXIN2 B2M BAP1 BARD1 BAX BAZ1A BCL10 BCL11A BCL11B BCL2 BCL2L12 BCL3 BCL6 BCL7A BCL9 BCL9L BCLAF1 BCOR BCORL1 BCR BIRC3 BIRC6 BLM BMP5 BMPR1A BRAF BRCA1 BRCA2 BRD3 BRD4 BRD7 BRIP1 BTG1 BTG2 BTK BUB1B CACNA1D CALR CAMTA1 CANT1 CAPN15 CARD11 CARS1 CASP3 CASP8 CASP9 CBFA2T3 CBFB CBL CBLB CBLC CCDC6 CCNB1IP1 CCNC CCND1 CCND2 CCND3 CCNE1 CCR4 CCR7 CD209 CD274 CD28 CD74 CD79A CD79B CDC73 CDH1 CDH10 CDH11 CDH17 CDK12 CDK4 CDK6 CDKN1A CDKN1B CDKN2A CDKN2C CDX2 CEBPA CEP164 CEP43 CEP89 CHCHD7 CHD2 CHD4 CHEK2 CHIC2 CHST11 CIC CIITA CLIP1 CLP1 CLTC CLTCL1 CNBD1 CNBP CNOT3 CNTNAP2 CNTRL COL1A1 COL2A1 COL3A1 COL6A3 COX6C CPEB3 CREB1 CREB3L1 CREB3L2 CREBBP CRLF2 CRNKL1 CRTC1 CRTC3 CSF1R CSF3R CSMD2 CSMD3 CTCF CTNNA2 CTNNB1 CTNND1 CTNND2 CTR9 CUL3 CUX1 CXCR4 CYLD CYP2C8 CYSLTR2 DAXX DCAF12L2 DCC DCTN1 DDB2 DDIT3 DDR2 DDX10 DDX3X DDX5 DDX6 DEK DGCR8 DICER1 DIS3L2 DNAJB1 DNM2 DNMT3A DROSHA EBF1 ECT2L EED EGFR EIF1AX EIF3E EIF4A2 ELF3 ELF4 ELK4 ELL ELN EML4 EP300 EPAS1 EPHA3 EPHA7 EPS15 ERBB2 ERBB3 ERBB4 ERC1 ERCC2 ERCC3 ERCC4 ERCC5 ERG ESR1 ETNK1 ETV1 ETV4 ETV5 ETV6 EWSR1 EXT1 EXT2 EZH2 EZR FAM131B FAM135B FAM47C FANCA FANCC FANCD2 FANCE FANCF FANCG FAS FAT1 FAT3 FAT4 FBLN2 FBXO11 FBXW7 FCGR2B FCRL4 FEN1 FES FEV FGFR1 FGFR2 FGFR3 FGFR4 FH FHIT FIP1L1 FKBP9 FLCN FLI1 FLNA FLT3 FLT4 FNBP1 FOXA1 FOXL2 FOXO1 FOXO3 FOXO4 FOXP1 FOXR1 FSTL3 FUBP1 FUS GAS7 GATA1 GATA2 GATA3 GLI1 GMPS GNA11 GNAQ GNAS GOLGA5 GOPC GPC3 GPC5 GPHN GRIN2A GRM3 H3-3A H3-3B H3C2 H4C9 HDAC4 HERPUD1 HEY1 HIF1A HIP1 HLA-A HLF HMGA1 HMGA2 HNF1A HNRNPA2B1 HOOK3 HOXA11 HOXA13 HOXA9 HOXC11 HOXC13 HOXD11 HOXD13 HRAS HSP90AA1 HSP90AB1 ID3 IDH1 IDH2 IGF2BP2 IGH IGK IGL IKBKB IKZF1 IKZF3 IL2 IL21R IL6ST IL7R IRF4 IRS4 ISX ITGAV ITK JAK1 JAK2 JAK3 JAZF1 JUN KAT6A KAT6B KAT7 KCNJ5 KDM3B KDM5A KDM5C KDM6A KDR KDSR KEAP1 KIAA1549 KIF5B KIT KLF4 KLF6 KLK2 KMT2A KMT2C KMT2D KNL1 KNSTRN KRAS KTN1 LARP4B LASP1 LATS1 LATS2 LCK LCP1 LEF1 LEPROTL1 LHFPL6 LIFR LIN28A LIN28B LMNA LMO1 LMO2 LPP LRIG3 LRP1B LSM14A LYL1 LYN LZTR1 MACC1 MAF MAFB MALT1 MAML2 MAP2K1 MAP2K2 MAP2K4 MAP3K1 MAP3K13 MAP3K4 MAPK1 MAX MB21D2 MDM2 MDM4 MECOM MED12 MEN1 MET MGMT MITF MLF1 MLH1 MLLT1 MLLT10 MLLT11 MLLT3 MLLT6 MN1 MNX1 MPL MRTFA MSH2 MSH6 MSI2 MSN MTCP1 MTOR MUC1 MUC16 MUC4 MUTYH MYB MYC MYCL MYCN MYD88 MYH11 MYH9 MYO5A MYOD1 N4BP2 NAB2 NACA NBEA NBN NCKIPSD NCOA1 NCOA2 NCOA4 NCOR1 NCOR2 NDRG1 NF1 NF2 NFATC2 NFE2L2 NFIB NFKB2 NFKBIE NIN NKX2-1 NONO NOTCH1 NOTCH2 NPM1 NR4A3 NRAS NRG1 NSD1 NSD2 NSD3 NT5C2 NTHL1 NTRK1 NTRK3 NUMA1 NUP214 NUP98 NUTM1 NUTM2B NUTM2D NYNRIN OLIG2 OMD P2RY8 PABPC1 PAFAH1B2 PALB2 PATZ1 PAX3 PAX5 PAX7 PAX8 PBRM1 PBX1 PCBP1 PCM1 PDCD1LG2 PDE4DIP PDGFB PDGFRA PDGFRB PER1 PHF6 PHOX2B PICALM PIERCE2 PIK3CA PIK3CB PIK3R1 PIM1 PLAG1 PLCG1 PML PMS1 PMS2 POLD1 POLE POLG POLQ POT1 POU2AF1 POU5F1 PPARG PPFIBP1 PPM1D PPP2R1A PPP6C PRCC PRDM1 PRDM16 PRDM2 PREX2 PRF1 PRKACA PRKAR1A PRKCB PRPF40B PRRX1 PSIP1 PTCH1 PTEN PTK6 PTPN11 PTPN13 PTPN6 PTPRB PTPRC PTPRD PTPRK PTPRT PWWP2A QKI RABEP1 RAC1 RAD17 RAD21 RAD51B RAF1 RALGDS RANBP2 RAP1GDS1 RARA RB1 RBM10 RBM15 RECQL4 REL REST RET RFWD3 RGPD3 RGS7 RHOA RHOH RLIM RMI2 RNF213 RNF43 ROBO2 ROS1 RPL10 RPL22 RPL5 RPN1 RSPO2 RSPO3 RUNX1 RUNX1T1 S100A7 SALL1 SALL4 SBDS SDC4 SDHA SDHAF2 SDHB SDHC SDHD SEPTIN5 SEPTIN6 SEPTIN9 SET SETBP1 SETD1B SETD2 SETDB1 SF3B1 SFPQ SFRP4 SGK1 SH2B3 SH3GL1 SHTN1 SIRPA SIX1 SIX2 SKI SLC34A2 SLC45A3 SMAD2 SMAD3 SMAD4 SMARCA4 SMARCB1 SMARCD1 SMARCE1 SMC1A SMO SND1 SNX29 SOCS1 SOX2 SOX21 SPECC1 SPEN SPOP SRC SRGAP3 SRSF2 SRSF3 SS18 SS18L1 SSX1 SSX2 SSX4 STAG1 STAG2 STAT3 STAT5B STAT6 STIL STK11 STRN SUFU SUZ12 SYK TAF15 TAL1 TAL2 TARBP2 TBL1XR1 TBX3 TCEA1 TCF12 TCF3 TCF7L2 TCL1A TEC TENT5C TERT TET1 TET2 TFE3 TFEB TFG TFPT TFRC TGFBR2 THRAP3 TLX1 TLX3 TMEM127 TMPRSS2 TMSB4X TNC TNFAIP3 TNFRSF14 TNFRSF17 TNRC18 TOP1 TP53 TP63 TPM3 TPM4 TPR TRA TRAF7 TRB TRD TRIM24 TRIM27 TRIM28 TRIM33 TRIM37 TRIP11 TRIP13 TRRAP TSC1 TSC2 TSHR U2AF1 UBR5 USP44 USP6 USP8 USP9X VAV1 VHL VTI1A WAS WDCP WIF1 WNK2 WRN WT1 WWTR1 XPA XPC XPO1 XPO5 YWHAE ZBTB16 ZC3H18 ZCCHC8 ZEB1 ZFHX3 ZMYM2 ZMYM3 ZNF331 ZNF384 ZNF429 ZNF479 ZNF521 ZNRF3 ZRSR2
Column: EMS202070-supplement-Supplementary_Tables.xlsx-Supplementary_Table_2-Supplementary_Table_2_Genes_included_in_predisposition_analyses

Genes (253): ABCA13 ABI3BP ACAT2 ADAMTSL1 ADGRL3 AFG2A AGBL4 AHDC1 AKAP6 AKT2 ALK AMER1 ANKS1B ANP32B ARB2A ARHGAP28 ARHGEF9 ART3 ASAP1 ATP2B2 ATP9A ATRN ATRX BLZF1 BRD4 CACNA1E CAMTA1 CCDC178 CCDC9B CD160 CDH4 CDKAL1 CDS2 CEP83 CFAP77 CHN2 CHODL CMKLR1 CNTLN CNTN4 CNTN5 COL19A1 COL8A2 COPS3 CORO1C CPLX1 CRKL CRMP1 CRPPA CRTC1 CTDSPL CTNNA2 CTNNB1 DACH1 DDR2 DHRS4L2 DIS3L2 DNAH17 DNAH8 DNAJC11 DRC9 DZIP3 EBF1 EFNA5 ELK3 EMID1 ENAH ENTHD1 EPHA10 EPHB3 ESCO1 ETV6 EYS FGR FIP1L1 FLT3 FOXN4 GATAD2A GFRA3 GLIS3 GLT8D2 GMFG GPC3 GPC5 GPHN GRAMD1A GRIA4 GRIK1 GRIK5 GRIN3A GRM4 HACE1 HECTD4 HECW2 HEMK2 HOMEZ HTT IFNAR2 IFT81 INTS4 JAK1 KCNH8 KCNIP4 KCTD10 KIAA0040 KIAA1143 KIFAP3 KLF17 KLHL7 KLRD1 KMT2B KRT86 LGI4 LIN28B LINGO2 LIPI LNX1 LPP LPXN LRRFIP2 LRRIQ1 LSAMP MACROD2 MAGI1 MAGI2 MAP3K13 MBNL1 MCL1 MED12L MEF2C MEF2D MLH1 MMP1 MPHOSPH9 MPP7 MSI2 MTAP MYRIP NAALADL2 NAV3 NBAS NCAM2 NCK2 NCKIPSD NELFA NFASC NFIA NGDN NINL NKX3-2 NMT2 NOS1AP NPAT NTN4 NTRK1 OAS2 ORC4 OTOGL P2RX7 PALLD PAPPA2 PAWR PAX5 PBXIP1 PCMTD1 PDE4DIP PEX5L PHACTR1 PHACTR3 PHF8 PHKB PHTF1 PIGG POLR3B PPFIA2 PPP1R12A PPP1R1C PSMA3 PSMD13 PSPC1 PTPRA PUM2 R3HCC1L RAPGEF5 RASSF9 RBFOX1 REM2 RHBDL3 RO60 ROBO1 ROBO2 RPS6KA6 RPTOR RUNX1 SACM1L SACS SATB1 SCARB2 SEMA3D SGCD SIPA1L3 SLC1A6 SLC22A23 SLC23A2 SLC27A5 SLC2A1 SLC38A9 SLC6A15 SLF2 SLIT2 SMARCA2 SMPD3 SPAG16 SPAG7 SPATS2 SPPL3 STAC STAG1 SYT1 TADA2B TAOK3 TBL1XR1 TCAIM TCF12 TCHH TGM6 TMCC3 TMPRSS15 TMTC2 TPH2 TPRG1 TRHDE TRIM71 TSC1 USP9X VEZT VGLL4 VSNL1 VSTM4 VWDE WDR5 WT1 ZDHHC3 ZFC3H1 ZMAT4 ZNF345 ZNF383 ZNF420 ZNF438 ZNF573 ZNF641 ZNF664 ZNF684
Column: EMS202070-supplement-Supplementary_Tables.xlsx-Supplementary_Table_6-Unnamed_14

Genes (252): ABCB9 ACAT2 ADAMTSL1 ADGRD1 ADGRL3 AFG2A AHDC1 AK9 AKAP6 AKAP8 AMER1 ANGEL2 ANKS1B ANP32B APAF1 API5 APP ARB2A ARHGAP45 ARID1B ASAP1 ATM ATP2B2 ATP9A ATRN ATRX BCR C1orf50 CADM2 CCDC181 CCDC190 CCDC39 CD22 CDC25C CDC45 CDH4 CDKAL1 CDKN2B CDS2 CEP112 CFAP77 CHN2 CHST11 CLVS1 CNKSR3 CNTLN CNTN1 CNTN4 CNTN5 CRHR2 CRKL CRPPA CST3 CTNNB1 CWC15 DACH1 DCDC2 DGCR8 DLG2 DNAH8 DRC7 DRC9 DTD2 E2F1 EFNA1 EFNA5 EGFR EIF4A2 ENTHD1 EPHA10 EPHA3 EPHA5 ETV6 EXOSC7 FAM222A FBN1 FBXW8 FNDC11 FRA10AC1 FRMD4A GALNT9 GATAD2A GMEB2 GOLGA4 GPC5 GRIK1 GRIN3A GRM4 GUF1 HIP1R HPSE2 HS3ST4 HTR7 HTT IFNAR2 IL1RAPL2 ISY1-RAB43 IZUMO4 JAK2 KCNC2 KCNIP4 KCNJ6 KDM4A KIF15 KIF27 KIF7 KLHL21 KMT2B KNTC1 KSR2 L3MBTL3 LIG1 LIN28B LINGO2 LNX1 LPP LRFN1 LRRC4C LSAMP LYPD4 MACROD2 MAP3K1 MAP3K13 MBD5 MEF2C MESP2 MFSD6 MGAT4C MLXIP MPDZ MSI2 MSTO1 MTA2 MTMR8 MVK MYRIP NAALADL2 NALF1 NARS2 NBAS NCAM2 NCK2 NDRG4 NOL4 NPC2 NRXN3 OTOGL PAK4 PALLD PAPPA2 PARD3 PAXBP1 PBXIP1 PCDH15 PCLO PDE4D PDGFD PHACTR1 PHF8 PKD1L1 PLCD1 PLD3 PLEKHF1 PMM2 POLD1 POLR1D POP4 PRCP PRPF3 PSD PTPN3 PTPRF PUM2 QSER1 RAB35 RASAL1 RBM41 REM2 RHBDD3 RIMBP2 ROBO1 ROBO2 RPH3A RPRD1A RPS6KA6 RPTOR RUNX1 RXFP2 S100A11 SACK1A SACM1L SACS SAMD4B SCARB1 SCNM1 SEMA4G SGCA SGCD SHC1 SIGLEC8 SIPA1L3 SLAMF6 SLC12A8 SLC22A23 SLC23A2 SMARCA2 SOBP SPAG16 SPATS2 SPRING1 STAG1 STEAP1B SYT6 SYTL5 TAFA5 TBL1XR1 TCAIM TCF12 TCHH TGFB3 TMEM132C TMTC2 TNR TPR TPRG1 TRIM42 TRIM71 TUFT1 UBE2M UBR2 ULK4 UNK URI1 USH2A USP51 VAT1 VSNL1 VSTM4 XAF1 XIRP2 ZC3H12B ZFC3H1 ZMAT4 ZNF106 ZNF383 ZNF420 ZNF521 ZNF641 ZNF664 ZNF730 ZNF829 ZNF831
Column: EMS202070-supplement-Supplementary_Tables.xlsx-Supplementary_Table_6-Unnamed_18

Genes (707): ABI3BP ABLIM3 ACHE ACKR4 ACTA1 ACTC1 ACTN2 ADAM33 ADAMTS14 ADAMTS17 ADAMTS8 ADAMTSL1 ADAMTSL5 ADCYAP1R1 ADPRHL1 AGAP2 AGTR2 AHNAK2 AK1 AKAP6 AKNAD1 AKR1C2 ALDH1L2 ALPK2 ALX4 AMPD1 ANGPTL1 ANK1 ANKFN1 ANKRD1 ANKRD2 ANKRD45 ANO5 ANXA6 APCDD1 APOBEC2 APOL4 ARHGAP36 ARMC3 ARPP21 ARSJ ART3 ARX ASB4 ASB5 ASCL5 ASIP ASPHD1 ASTN1 ATP1A2 ATP1B4 ATP2A1 ATP2B3 AXIN2 B3GALT2 BARX2 BCAS1 BCAT1 BCHE BEST3 BHLHE22 BIN1 BLCAP C10orf71 C11orf87 C12orf42 C12orf56 C1QTNF2 C1orf105 C4orf54 C6orf118 C8orf34 CA3 CACNA1S CACNA2D1 CACNB1 CACNG1 CACNG4 CACNG6 CADM2 CADM3 CALB2 CALML6 CAMK2A CAP2 CAPN3 CAPN6 CARNS1 CASQ1 CASQ2 CASZ1 CATIP CAV3 CAVIN4 CBLN2 CCDC141 CCKAR CCN3 CCN6 CD19 CD22 CD248 CD8B2 CDH13 CDH15 CEACAM16 CEMIP2 CFAP46 CFAP57 CFAP65 CFAP91 CHMP4C CHODL CHRNA1 CHRNB1 CHRND CHRNG CKM CKMT2 CLEC18A CLSTN2 CNR1 CNTN3 CNTNAP4 COL15A1 COL1A1 COL1A2 COL21A1 COL22A1 COL23A1 COL25A1 COL3A1 COL5A1 COL5A2 COL5A3 COL6A1 COL6A2 COL6A6 COL9A3 CORIN COX6A2 COX6B2 CPA5 CREB3L1 CREG2 CRHR2 CRLF1 CRYM CSMD1 CSRP3 CTSG CTSK CTXN3 CXCL14 CYB5R2 CYP26B1 CYP2J2 DBX1 DCLK1 DCT DCX DDIT4L DES DGCR6 DGKB DHRS7C DIO3 DIPK1C DIPK2A DKK1 DKK2 DLK1 DMD DMKN DMPK DMRT2 DNAAF1 DNAJC22 DNAJC5B DOK7 DPT DPYSL5 DRC1 DRD1 DRP2 DUSP13B DUSP26 DYNC1I1 DYNLRB2 E2F8 EBF3 EDN3 EDNRA EEF1A2 EFCAB12 EGFL6 EHBP1L1 ELN EN1 ENO3 ENPP2 ENPP6 EPYC ERBB3 EYA4 F10 F2RL2 FABP7 FAM114A1 FANK1 FAP FBP2 FBXL22 FGF12 FGF9 FGFR4 FGFRL1 FHL1 FILIP1 FITM1 FLNC FNDC1 FNDC5 FOXC2 FOXD2 FOXD3 FOXF2 FOXL1 FOXL2 FOXL2NB FREM2 FRMPD1 FRMPD3 FSD2 FST FSTL5 FZD10 FZD9 GAD1 GADL1 GAL3ST2 GAP43 GDA GJD2 GJD4 GLB1L2 GLIS1 GLT8D2 GPR143 GPR153 GPR37 GPSM2 GREM1 GREM2 GRIA1 GRIA3 GRIA4 GRID2 GRIN3A GRIP2 GSG1L HDC HEY2 HIF3A HIP1R HIPK4 HJV HOXD1 HPSE2 HRC HSPA12B HSPB3 HSPB6 HSPB7 HSPB8 HTRA3 ID4 IGDCC4 IGF2BP1 IGF2BP3 IGFL4 IGSF10 IGSF23 IL11 IL11RA IL12RB2 IL17B IL17D INKA2 INPP4B IRX5 ISL1 ISLR2 ITGA7 ITGA9 ITGB1BP2 ITGB6 ITM2A JAM2 JPH1 JPH2 JSRP1 KANK4 KAZALD1 KBTBD12 KCNA7 KCNC3 KCND2 KCNE5 KCNH5 KCNMA1 KCNN2 KCNS3 KCTD12 KDELR3 KERA KIF26A KLHL30 KLHL31 KLHL32 KLHL38 KLHL40 KLHL41 KLK10 KLK5 KLK6 KLK7 KLK8 KREMEN1 KRT18 KRT31 KRT40 KRT5 KY LBX1 LDB3 LEPR LGALS1 LGI1 LGI3 LGR5 LIMCH1 LINC02798 LIX1 LMO7 LMOD2 LMOD3 LOX LPAR4 LRIG1 LRRC14B LRRC15 LRRC17 LRRC38 LRRC39 LRRC3B LRRN1 LRRN3 LRRN4CL LRRTM3 LRTM1 LSMEM2 LSR LTK LUM LUZP2 MAB21L1 MACROD1 MAFA MAG MAMSTR MAP1A MAP6D1 MATCAP2 MB MEF2C MEGF10 MEOX2 MFAP5 MID1 MKRN3 MKX MLIP MLLT3 MLXIPL MPPED2 MRLN MSX1 MT3 MTCL1 MUSK MYBPC1 MYBPC2 MYBPH MYF5 MYF6 MYH13 MYH2 MYH3 MYH6 MYH7 MYH7B MYH8 MYL1 MYL11 MYL2 MYL3 MYL4 MYL5 MYL6B MYLK3 MYLK4 MYMK MYMX MYO16 MYO18B MYO3B MYOC MYOD1 MYOG MYOM1 MYOM2 MYOM3 MYOT MYOZ1 MYOZ2 MYPN MYRF NAV3 NDP NEB NEFM NES NEURL1 NEXN NFIX NHERF1 NHLH2 NKAIN2 NKD1 NKD2 NKX3-2 NMRK2 NNAT NOG NOTUM NPPC NRAP NRCAM NRG3 NRK NRSN1 NT5E NTN1 OGN OLFM2 OLFML1 OLFML3 OSR2 OTOF OTOR P2RX2 P2RX3 P2RX6 P4HA2 PACSIN1 PADI2 PAGE4 PARD6B PAWR PAX1 PAX2 PAX3 PAX7 PAX8 PCARE PCDH11X PCDH19 PCDH8 PCDHAC2 PCLO PCOLCE PCSK1N PCSK9 PDGFRL PDLIM3 PDLIM4 PDZRN3 PENK PHETA2 PHKG1 PITX1 PITX2 PITX3 PKIA PKP1 PLAAT5 PLAC9 PLAGL1 PLP1 POGLUT3 POPDC1 POPDC3 PPFIA4 PPP1R3A PPP1R3C PRDM1 PRDM6 PRKAG3 PRKCZ PRKG1 PRL PROB1 PRR16 PRRG3 PRRT4 PRRX1 PRSS12 PRSS56 PTGDR2 PTGES3L PTGFR PTHLH PYCR1 QPCT RAB3B RAB9B RAPSN RASL11A RASSF10 RBFOX1 RBKS RBM24 RCN3 REEP1 RFX8 RGMA RGMB RGR RGS6 RHOJ RNF128 RNF180 RORB RPL3L RTL1 RTL9 RUNX1T1 RXRG RYR1 SCAND3 SCARA5 SCN3B SCN4A SCT SCUBE2 SDSL SELENOW SEMA6B SERPINF1 SFRP2 SFRP4 SGCA SGCD SGCG SGCZ SH3BGR SHD SHISA6 SHOX2 SIAH3 SIM1 SIM2 SLC10A4 SLC16A14 SLC22A3 SLC24A2 SLC24A3 SLC26A7 SLC30A10 SLC35F3 SLC38A5 SLC8A3 SLITRK3 SLN SMPX SMYD1 SNAP91 SNCA SOHLH2 SOSTDC1 SOWAHA SOX8 SP5 SPARCL1 SPATA18 SPEG SPHKAP SPINT2 SPOCK2 SPTSSB SRL SRPK3 SRPX STAC STAC3 STAP1 STMN2 STRIT1 STUM STYXL2 SULT1B1 SULT1C2 SULT1E1 SVIL SYNC SYNE3 SYNGR4 SYNPO2 SYNPO2L SYPL2 SYT4 TAL2 TBX1 TBX15 TBX18 TBX3 TCAP TCEA3 TCF23 TEAD4 TECRL TENM2 TGFB3 TMEFF2 TMEM108 TMEM132C TMEM158 TMEM182 TMEM215 TMEM38A TMEM38B TMEM52 TMOD1 TMPRSS15 TNFAIP6 TNMD TNN TNNC1 TNNC2 TNNI1 TNNI2 TNNT1 TNNT2 TNNT3 TP63 TPM2 TRDN TRIM54 TRIM55 TRIM63 TRIM7 TRIM72 TSHR TSHZ3 TSPAN13 TSPAN8 TTC9 TTN TWIST1 TWIST2 TXLNB UNC13C UNC45B USH1G USP13 USP6 VAX2 VCAN VGLL2 VIPR2 VIT VSNL1 VSTM2A VSTM2L VSTM4 VWA2 VWA5A VWA7 VWC2 WIF1 WNT11 WNT16 WSCD1 WT1 XG XIRP1 XIRP2 XKR6 ZBBX ZEB1 ZFHX4 ZIC1 ZNF385D ZNF536 ZNF541 ZNF556
Column: EMS202070-supplement-Supplementary_Tables.xlsx-Supplementary_Table_8-Unnamed_4

Genes (704): ABI3BP ABLIM3 ACHE ACKR4 ACTA1 ACTC1 ACTN2 ADAM33 ADAMTS14 ADAMTS17 ADAMTS8 ADAMTSL1 ADAMTSL5 ADCYAP1R1 ADPRHL1 AGAP2 AGTR2 AHNAK2 AK1 AKAP6 AKNAD1 AKR1C2 ALDH1L2 ALPK2 ALX4 AMPD1 ANGPTL1 ANK1 ANKFN1 ANKRD1 ANKRD2 ANKRD45 ANO5 ANXA6 APCDD1 APOBEC2 APOL4 ARHGAP36 ARMC3 ARPP21 ARSJ ART3 ARX ASB4 ASB5 ASCL5 ASIP ASPHD1 ASTN1 ATP1A2 ATP1B4 ATP2A1 ATP2B3 AXIN2 B3GALT2 BARX2 BCAS1 BCAT1 BCHE BEST3 BHLHE22 BIN1 BLCAP C10orf71 C11orf87 C12orf42 C12orf56 C1QTNF2 C1orf105 C6orf118 C8orf34 CA3 CACNA1S CACNA2D1 CACNB1 CACNG1 CACNG4 CACNG6 CADM2 CADM3 CALB2 CALML6 CAMK2A CAP2 CAPN3 CAPN6 CARNS1 CASQ1 CASQ2 CASZ1 CATIP CAV3 CAVIN4 CBLN2 CCDC141 CCKAR CCN6 CD19 CD22 CD248 CD8B2 CDH13 CDH15 CEACAM16 CEMIP2 CFAP46 CFAP57 CFAP65 CFAP91 CHMP4C CHODL CHRNA1 CHRNB1 CHRND CHRNG CKM CKMT2 CLEC18A CLSTN2 CNR1 CNTN3 CNTNAP4 COL15A1 COL1A1 COL1A2 COL21A1 COL22A1 COL23A1 COL25A1 COL3A1 COL5A1 COL5A2 COL5A3 COL6A1 COL6A2 COL6A6 COL9A3 CORIN COX6A2 COX6B2 CPA5 CREB3L1 CREG2 CRHR2 CRLF1 CRYM CSMD1 CSRP3 CTSG CTSK CTXN3 CXCL14 CYB5R2 CYP26B1 CYP2J2 DBX1 DCLK1 DCT DCX DDIT4L DES DGCR6 DGKB DHRS7C DIO3 DIPK1C DIPK2A DKK1 DKK2 DLK1 DMD DMKN DMPK DMRT2 DNAAF1 DNAJC22 DNAJC5B DOK7 DPT DPYSL5 DRC1 DRD1 DRP2 DUSP26 DYNC1I1 DYNLRB2 E2F8 EBF3 EDN3 EDNRA EEF1A2 EFCAB12 EGFL6 EHBP1L1 ELN EN1 ENO3 ENPP2 ENPP6 EPYC ERBB3 EYA4 F10 F2RL2 FABP7 FAM114A1 FANK1 FAP FBP2 FBXL22 FGF12 FGF9 FGFR4 FGFRL1 FHL1 FILIP1 FITM1 FLNC FNDC1 FNDC5 FOXC2 FOXD2 FOXD3 FOXF2 FOXL1 FOXL2 FOXL2NB FREM2 FRMPD1 FRMPD3 FSD2 FST FSTL5 FZD10 FZD9 GAD1 GADL1 GAL3ST2 GAP43 GDA GJD2 GJD4 GLB1L2 GLIS1 GLT8D2 GPR143 GPR153 GPR37 GPSM2 GREM1 GREM2 GRIA1 GRIA3 GRIA4 GRID2 GRIN3A GRIP2 GSG1L HDC HEY2 HIF3A HIP1R HIPK4 HJV HOXD1 HPSE2 HRC HSPA12B HSPB3 HSPB6 HSPB7 HSPB8 HTRA3 ID4 IGDCC4 IGF2BP1 IGF2BP3 IGFL4 IGSF10 IGSF23 IL11 IL11RA IL12RB2 IL17B IL17D INKA2 INPP4B IRX5 ISL1 ISLR2 ITGA7 ITGA9 ITGB1BP2 ITGB6 ITM2A JAM2 JPH1 JPH2 JSRP1 KANK4 KAZALD1 KBTBD12 KCNA7 KCNC3 KCND2 KCNE5 KCNH5 KCNMA1 KCNN2 KCNS3 KCTD12 KDELR3 KERA KIF26A KLHL30 KLHL31 KLHL32 KLHL38 KLHL40 KLHL41 KLK10 KLK5 KLK6 KLK7 KLK8 KREMEN1 KRT18 KRT31 KRT40 KRT5 KY LBX1 LDB3 LEPR LGALS1 LGI1 LGI3 LGR5 LIMCH1 LIX1 LMO7 LMOD2 LMOD3 LOX LPAR4 LRIG1 LRRC14B LRRC15 LRRC17 LRRC38 LRRC39 LRRC3B LRRN1 LRRN3 LRRN4CL LRRTM3 LRTM1 LSMEM2 LSR LTK LUM LUZP2 MAB21L1 MACROD1 MAFA MAG MAMSTR MAP1A MAP6D1 MATCAP2 MB MEF2C MEGF10 MEOX2 MFAP5 MID1 MKRN3 MKX MLIP MLLT3 MLXIPL MPPED2 MRLN MSX1 MT3 MTCL1 MUSK MYBPC1 MYBPC2 MYBPH MYF5 MYF6 MYH13 MYH2 MYH3 MYH6 MYH7 MYH7B MYH8 MYL1 MYL11 MYL2 MYL3 MYL4 MYL5 MYL6B MYLK3 MYLK4 MYMK MYO16 MYO18B MYO3B MYOC MYOD1 MYOG MYOM1 MYOM2 MYOM3 MYOT MYOZ1 MYOZ2 MYPN MYRF NAV3 NDP NEB NEFL NEFM NES NEURL1 NEXN NFIX NHERF1 NHLH2 NKAIN2 NKD1 NKD2 NKX3-2 NMRK2 NNAT NOG NOTUM NPPC NR2E3 NRAP NRCAM NRG3 NRK NRSN1 NT5E NTN1 OGN OLFM2 OLFML1 OLFML3 OSR2 OTOF OTOR P2RX2 P2RX3 P2RX6 P4HA2 PACSIN1 PADI2 PAGE4 PALM2AKAP2 PARD6B PAWR PAX1 PAX2 PAX3 PAX7 PAX8 PCARE PCDH11X PCDH19 PCDH8 PCDHAC2 PCLO PCOLCE PCSK1N PCSK9 PDGFRL PDLIM3 PDLIM4 PDZRN3 PENK PHETA2 PHKG1 PITX1 PITX2 PITX3 PKIA PKP1 PLAAT5 PLAC9 PLAGL1 PLP1 POGLUT3 POPDC1 POPDC3 PPFIA4 PPP1R3A PPP1R3C PRDM1 PRDM6 PRKAG3 PRKCZ PRKG1 PRL PROB1 PRR16 PRRG3 PRRT4 PRRX1 PRSS12 PRSS56 PTGDR2 PTGES3L PTGFR PTHLH PYCR1 QPCT RAB3B RAB9B RAPSN RASL11A RASSF10 RBFOX1 RBKS RBM24 RCN3 REEP1 RFX8 RGMA RGMB RGR RGS6 RHOJ RNF128 RNF180 RORB RPL3L RTL1 RTL9 RUNX1T1 RXRG RYR1 SCAND3 SCARA5 SCN3B SCN4A SCT SCUBE2 SDSL SELENOW SEMA6B SERPINF1 SFRP2 SFRP4 SGCA SGCD SGCG SGCZ SH3BGR SHD SHISA6 SHOX2 SIAH3 SIM1 SIM2 SLC10A4 SLC16A14 SLC22A3 SLC24A2 SLC24A3 SLC26A7 SLC30A10 SLC35F3 SLC38A5 SLC8A3 SLITRK3 SLN SMPX SMYD1 SNAP91 SNCA SOHLH2 SOSTDC1 SOWAHA SOX8 SP5 SPARCL1 SPATA18 SPEG SPHKAP SPINT2 SPOCK2 SPTSSB SRD5A2 SRL SRPK3 SRPX STAC STAC3 STAP1 STMN2 STUM SULT1B1 SULT1C2 SULT1E1 SVIL SYNC SYNE3 SYNGR4 SYNPO2 SYNPO2L SYPL2 SYT4 TAL2 TBX1 TBX15 TBX18 TBX3 TCAP TCEA3 TCF23 TEAD4 TECRL TENM2 TGFB3 TMEFF2 TMEM108 TMEM132C TMEM158 TMEM182 TMEM215 TMEM38A TMEM38B TMEM52 TMOD1 TMPRSS15 TNFAIP6 TNMD TNN TNNC1 TNNC2 TNNI1 TNNI2 TNNT1 TNNT2 TNNT3 TP63 TPM2 TRDN TRIM54 TRIM55 TRIM63 TRIM7 TRIM72 TSHR TSHZ3 TSPAN13 TSPAN8 TTC9 TTN TWIST1 TWIST2 TXLNB UNC13C UNC45B USH1G USP13 USP6 VAX2 VCAN VGLL2 VIPR2 VIT VSNL1 VSTM2A VSTM2L VSTM4 VWA2 VWA5A VWA7 VWC2 WIF1 WNT11 WNT16 WSCD1 WT1 XG XIRP1 XIRP2 XKR6 ZBBX ZEB1 ZFHX4 ZIC1 ZNF385D ZNF536 ZNF541 ZNF556
Column: EMS202070-supplement-Supplementary_Tables.xlsx-Supplementary_Table_8-Unnamed_5

Paper: PMC7617291
